Paper: PMC13599127
Source: Rummagene, which extracts columns of genes from supplementary tables. Genes are given as human symbols even where the study used another organism, and not in the table's order.

Column: v1.xml-Table_1-Antibody
Genes (6): CD80, CD8A, CD4, CR2, CD5, NCAM1
